Paper: PMC5987482 (part 4 of 15)
Source: Rummagene, which extracts columns of genes from supplementary tables. Genes are given as human symbols even where the study used another organism, and not in the table's order.

Column: 12864_2018_4810_MOESM5_ESM.xlsx-comb_Iso1_DW-Table_S5_Isoform_specific_gene_enrichment_analyses_based_on_re-extracted_DEGs_of_the_CCHCR1_cell_lines_Combined_Iso1_DOWN; 12864_2018_4810_MOESM5_ESM.xlsx-Iso1_Up_Down-Table_S5_Isoform_specific_gene_enrichment_analyses_based_on_re-extracted_DEGs_of_the_CCHCR1_cell_lines_Combined_Iso1_UP_and_DOWN
Genes (2246): VAV2, FAM53B, UPK1A, FAM193A, VEGFA, RNF208, LY6K, PLAU, FAM50B, ENTREP1, ZNF165, MBD5, ANXA8L1, TSEN54, SLC45A4, PNMT, MOSMO, RIMBP3B, RGS14, ERCC6L2, SLC25A52, TRIM7, D2HGDH, PGM5, VPS37A, EML3, ACSM3, SPSB2, C1S, PEX10, EPHA6, AK9, RNF125, HTR3A, POGLUT3, FCHSD1, PHKA2, ANKRD23, CD99L2, LAMA3, ABCB10, MEST, TRPV1, PLCXD1, SCN3B, ADIPOQ, RAB3A, SIX2, ELAC1, SLC4A4, FEM1C, TBC1D30, DCLRE1A, SCGB2B2, SRGAP2B, FOXD4L3, ANKRD11, CCDC180, HGH1, ANKS6, TRPM8, CRPPA, CYBB, ATP11A, TMEM220, LRRC3, SFRP2, LRRC69, FAM162B, SMCO4, GADD45A, SLC43A1, SOX6, CCDC88C, CSPG5, FRG2C, ARNT2, BAIAP2L1, CLYBL, SPNS2, HLF, SULT1A3, CFD, ECT2L, ZNF202, FSTL1, LRIG1, MPP7, PRSS12, TRAF6, PMF1-BGLAP, RNF144A, PLXNA4, PPP1R9B, ZNF564, HEXIM2, LARGE1, SMAP2, LINGO1, LTBP2, KCNK2, SP140L, TMEM79, CD70, MPPED2, ZNF25, RAPGEF4, RBM24, VPS9D1, ZDBF2, IGFBP4, SRD5A1, STXBP2, PEAK3, CENPI, KCNIP3, PPIAL4E, PDK1, DEPDC4, RC3H1, HOXB3, HOXB9, TMEM130, C1orf54, SHANK3, NXPH2, AGAP6, ZFYVE27, HK2, PRKACB, SLC25A27, LRP6, TTC3, FBXO41, COL5A2, NIPAL1, OXLD1, ANKRD50, PLEKHG4B, SYNC, HSPE1, EPDR1, ZNF236, SLC22A23, CRYBG2, LRP1B, ANKRD24, REV1, MGAT5B, FOXK1, ZNF586, GPR78, FUT2, RGS17, SIX3, FGF13, SLC12A9, NOS1, PDK4, CLDN7, CELSR3, CCDC39, SCUBE2, MIA3, PRSS35, FAM174A, PPP1R42, CALHM1, ZNF436, RND2, CACTIN, HSH2D, CFAP251, KLC2, AMH, ZNF747, ZNF653, DDN, SYDE1, ONECUT2, PCDHAC2, TMEM86A, ZNF287, AQP6, MGAT4B, KCTD21, CTNNBIP1, FGF23, CEACAM5, PPARG, ELAVL2, ST6GALNAC1, NTAN1, CLIC5, SULT1A4, PGBD4, FAM216A, WDR90, ACTA2, CTNND2, NKX2-1, TBC1D3B, TMEM129, DUSP9, GABRB3, EPAS1, DZIP1L, RAB27B, TAF1L, FOXN4, VSIG10L, KCNK5, PLAC1, FSD1, CLMB, BCAS4, NOXA1, SLC9A2, IFFO1, LOX, SLIT1, COMMD3, MAPK8IP1, SLC35F1, MT1E, SDK1, RXYLT1, WNT11, SATB1, C2orf72, RDH12, H3C4, CHST7, LMO2, SLC27A1, HBEGF, TUBB4A, NEMP2, EPB41L1, SLC9A4, RAB33B, MFSD1, CYP2U1, LPAR4, GNG7, DNAI7, OR1J1, ANKRD44, CAMK1, PJVK, AGAP1, CSNK2A2, ZNF114, AREG, UST, SCARA3, NAPRT, DPPA4, DNAJC25, ODAD1, ZNF276, GOLGA6L9, SNX4, ARL5A, TRPM3, CISH, ATP6V1C2, C8orf58, SERTAD2, MAPK4, ATP13A3, CLDN15, SIM2, FAM117B, AMPD3, MVB12B, THAP11, DNM3, VSTM4, LIMS3, GP2, RASSF9, PCDH19, NEBL, ACAD11, GPR37, CYP4X1, MNX1, BCL11A, MOB1B, SNCAIP, N4BP1, DPH1, ZNF514, SPTSSB, RAB3D, RAB39B, DOP1A, SIX4, IKBKB, PXYLP1, KLRD1, GJB5, RHOF, USP29, HRC, SYNGR3, ASB4, ODF4, FBXO17, PPIL6, MATN3, OPN3, EXPH5, CCNO, ATP11B, LIF, PARP3, ARL2BP, MAGI2, ZFAND3, ZNF518A, IL1B, PPIAL4D, SLC35D2, NIPAL2, STIM2, B4GALNT1, CENATAC, COLEC12, HACD2, F8A1, LIMCH1, MYEF2, FJX1, EDNRB, SHC3, TGFA, HYAL2, ZGLP1, HAND2, SCUBE3, MNMIP1, ALKBH3, C1orf226, IGSF11, MAP1LC3A, VHLL, HAS3, SLC10A4, GALNT18, SPSB1, KCNG3, FGF12, PUM2, PGF, LYG1, SLC68A1, FARP2, STARD10, B3GALT4, STING1, CD96, KIAA0513, CHD9, DDX25, FGD4, TMEM184A, STON1-GTF2A1L, KCTD13, CNNM2, FGF11, CAMKMT, RIBC1, CSF1, ABCA7, RNPEPL1, SCN8A, ARHGEF35, PPP3CA, PTPRM, TMEM200B, NKX2-3, PDK3, MLH3, MVD, TMEM63A, CDH3, PMFBP1, FOXB1, HSDL1, ZBTB7C, PHF12, ZNF844, ZNF208, TCEA2, YY2, GDPD5, NLRP12, RABL2B, PIK3C2A, SYNGAP1, CASZ1, PDGFC, MELTF, WASHC1, MYLK3, RGPD6, NSMF, DAPK1, ISL2, LCE5A, ZBTB49, IL21R, PCDHB16, CABCOCO1, TBX4, DRC10, NYAP2, PPP1R26, SLC7A8, ELOVL4, PDZD7, ADGRG2, LIPT2, H4C2, NGEF, SUMF1, STARD9, ZNF391, ZNF189, LRFN1, STAU1, MAPK3, PLD1, PACSIN1, NAT2, PIEZO1, SLC30A1, JDP2, PRRT4, MOCOS, APBB2, KRT7, HAPSTR1, ST6GALNAC2, ZFPM2, C2CD2L, ZNF718, BNIP3, PALD1, CACNB3, HSD17B13, KLF14, IGFBP2, LAYN, LRRC25, TMEM140, CACNA1A, TTLL3, KCNC4, CFAP61, ACD, PRSS27, NT5E, TMEM74, CYP3A4, CELF5, YES1, SUGCT, ADAMTS19, CFAP299, IPPK, ARL2, SS18L1, AHCTF1, NETO2, PALB2, CPOX, SOCS5, PAQR5, EVI5L, FGF5, KCNA7, CFAP53, MIMS1, NHLRC1, SYCE3, PCDHB9, MRPS6, PIP5K1B, ANKRD9, FAM110B, CDHR3, FOXD3, MLKL, COL25A1, TIGD4, SHISA9, USP20, ZNF467, H2AC21, SEMA3D, PRADC1, CEBPB, NOTCH4, IL12A, LRCH3, NFIX, IL18R1, TMEM8B, GAB3, UBQLN2, ZKSCAN4, ZNF117, AUH, BEAN1, DEFB1, ZNF468, CLCN2, LAMA1, DLX2, FRMD5, OVOL2, NHLRC4, LRRFIP2, HIF3A, PLAAT2, UBE2NL, ZNF296, IRX5, HOXC6, KLHL3, TGFBR2, MTCL1, PABIR1, PRDM13, CYP8B1, NBPF15, NPR2, APCDD1, USP47, PKNOX2, RNF215, HES4, FICD, VEGFC, CCDC9, ARMC5, OCRL, ZNF726, THBD, TNNC1, ZBTB42, MTCL3, HRH1, MAP3K12, SPATA2L, KICS2, RHD, ANXA9, SLC36A4, ARHGAP33, PKDCC, EMID1, IGDCC4, XRRA1, CH25H, LMBRD2, IGSF8, NFKBID, SLC16A13, POLR3E, ANKRD10, ANKS4B, PRX, GTF2A1, PRKCB, GPR85, PRR14, KCTD19, S1PR2, SLC16A14, GBGT1, ZNF385B, AIRE, ARRDC4, ZNF471, ZDHHC8, MAPK11, ACP7, CLOCK, ZDHHC22, LRRK2, ZBTB21, PLEKHA2, MYL10, RAX, TMC5, SKI, ADAMTSL3, COQ8A, CRYM, NHLH2, MYLK4, SYT16, MAPK8IP3, DUSP2, ZNF835, SERTM1, DSC1, CAPN5, MAP2K6, FBXO25, ZNF737, ABHD13, NR2C2, NR4A3, BMPER, RIGI, PGK2, IL15RA, MATN2, MAGEE1, HSD17B14, PKP3, ZNF98, TRIM14, SLC30A4, TBC1D8B, PRELP, CNTNAP1, MID1IP1, DNHD1, FAM110C, TBC1D10A, FSTL3, SLIT3, RRM2, ROBO3, ADPRH, FBRSL1, LY6G5B, CFAP221, ZNF583, CDX2, TWF2, CORO1B, DPH7, SNAPC2, MTERF3, EFNA3, PARVB, SRC, ARHGEF28, MBTD1, SLCO4C1, ZNF524, WNT10B, CYRIA, ACE, TCP10L, RLN1, PCDH11X, TMEM253, TBX19, GKAP1, APBA3, KCTD17, STK32C, DIRAS1, COL6A1, CARD9, RFK, SLC9A5, FAM222A, PNKD, CRB3, ZBTB18, HYAL3, ZNF600, SLC4A5, KCNQ5, CDNF, NPRL3, ING2, WFDC12, NHLH1, USP51, ZNF567, SCLY, STX2, DNAJC5G, IMPDH1, KDF1, EFCAB5, TIFA, EEF1E1, SLIT2, MAP3K10, FRMD4B, CHRNA10, CHST2, TCF24, DAPP1, TCF12, ALDOC, CCNI2, ZNF608, PRKN, SULT1C4, UROS, ZNF497, AQP4, MYC, COL21A1, CELSR2, FBLN5, VAMP5, PRSS8, MYL11, CLIP3, ADAP2, LPCAT2, FBXO15, SYNPO2, PIK3CA, ALG2, HOXC8, CSGALNACT1, LIX1, INTS6L, RASSF7, RAB11FIP3, STON1, GMCL1, LGI2, ABLIM2, ZNF816-ZNF321P, GASK1A, KLHL26, UNC13A, APOL6, SORBS3, KATNB1, N4BP2L1, PRR7, BSPRY, CFAP90, BICRAL, DNAAF4, DNMT3A, ALG1L2, KLRK1, EBF4, FAM167A, RSPH4A, SPACA5, NAAA, OAS3, RASAL1, ARC, OTUD6A, GALNS, KDM8, GNB3, E2F7, GSDMA, KLF5, ACSS1, NOS1AP, ERC2, FFAR2, FRZB, HDHD3, TUBA8, ANKRD13B, NIBAN2, ZBTB25, MUS81, SDC3, FNDC4, IGSF5, ZBTB4, WDR59, ZCWPW1, KLF15, PLEKHH1, PRICKLE4, ZNF160, RSBN1, LRCH2, PIK3R1, ZC3H6, NANOS3, ANKRD42, NR3C2, SLC2A10, DENND4C, PCSK4, LAMB2, B4GALT5, MEX3D, FOXO3, AQP3, MCTP1, USP35, RAB43, MYOM3, STAT6, KLHDC9, CSNK1G3, PMEL, UBE2F, SEMA4C, MAOA, NECTIN1, PRSS53, PRR19, PPFIA4, REPS1, IL23R, UBN1, ADSS1, LPIN2, POU6F1, MYCL, PLCD1, PLCB2, HCN2, DISC1, CMTM6, NELFB, GGTLC2, RFX7, TMEM217, HACD1, ZNHIT2, ADAM15, PTK2B, GOLGA6L1, PRXL2C, ZNF639, NAV3, ATP10D, HYDIN, MRTFB, TPRN, RGS5, PLCL2, IL11RA, ZNF703, ADRA2A, GCSH, LPAR2, HS3ST3A1, TMC6, CLN3, RNF150, EPOR, C1QTNF3, ZSCAN4, KLF17, HOXA1, DMRTA2, ANKRD37, ZMYND10, CYP26B1, FAM135A, FAXDC2, SYNDIG1, TMEM176B, BBC3, FAR2, ZNF785, LCOR, ADAMTS3, MROH1, NTM, ZNF821, CFAP43, SLC1A1, B3GAT1, KIRREL1, PCDHA10, SPIN3, GJB2, HACD4, MGST1, ZNF716, CPNE7, BMP2K, COX6B2, RGS7, ISG15, ARHGAP23, DUSP28, TMEM170B, CCDC73, PRSS3, CIMAP3, LIN7B, FIZ1, OSBPL1A, NLRP8, EBF3, SPAG6, PLEC, RPS6KA1, JADE2, AEBP2, HIBADH, THBS4, RGS19, HSF1, SLC30A10, SMTNL2, CEP85L, TTLL11, SNAI2, GLB1L2, GK, DNAJB5, CRYL1, TBC1D16, CHSY3, CEP15, TGFB3, ZKSCAN2, ADRB1, ARHGDIG, TEX11, NKX3-2, PDE4C, VENTX, HOOK1, CCDC102A, PTPN13, SACK1G, GTPBP3, BMP8A, SERPINB9, TLN2, APBA1, ECHDC3, GAS6, GPC6, SACK1B, SAP30L, SYNJ2, ADAMTS1, ZMAT1, C4B, NOD1, MMAB, HOXD3, MAPK8, BMERB1, WIF1, ADAMTSL1, CCZ1B, GTPBP6, FEZ1, ETNK1, SLC9B1, SLC29A2, SEZ6L2, DNLZ, ZXDB, LHX2, STX11, PM20D2, BTBD19, GLIS2, PXK, PSIP1, SGPP2, L3MBTL1, ADHFE1, SYN2, CAGE1, TTC14, ATP8A2, TM4SF20, C11orf65, PCBP4, ZNF792, CLEC2B, RAB20, CRLF3, EPHX2, ZNF354A, QKI, SYCP2, HES7, FAM133B, ZDHHC15, SYBU, SYVN1, ENTREP2, SLCO5A1, PRDM6, PPM1N, NTN4, DHRSX, PDE8A, NR4A1, DOCK4, CD8A, PRKCQ, VWA1, WDR72, MESP1, FRY, MC5R, DIXDC1, WDFY1, NBPF3, MCUB, KRABD3, ARHGEF26, MAMSTR, ACVRL1, NLGN1, ARHGEF10L, BHLHE41, AP1AR, CYP26A1, ZNF292, GRK5, ATG16L1, NUDT16, LAMA5, DHRS13, ASB16, ZNF83, RBP4, PCDH1, P4HTM, PPP1R16A, NR4A2, PGP, GPT2, PAOX, ZFPM1, CDR2, HEYL, TTC39A, NMNAT3, LRP2, CCDC110, PCLO, GPR83, SRL, CARF, SRGAP1, DOK3, PNMA6A, TNFRSF11A, RNASE1, PWWP2A, CRYGS, CTU1, AGBL2, SFT2D3, MFF, MIDEAS, GRAMD4, DECR2, MCTP2, LY96, EMC8, CARD6, ZNF217, ACER2, PGAP3, UBALD2, ZNF536, NR5A2, ETFBKMT, SEC24B, SOX15, LRATD2, CREB5, MEIG1, COL26A1, TMEM87B, EHD1, METTL9, TRIM66, RPTOR, PPARGC1B, PUDP, IKZF3, SACK1A, RNF126, PLPP2, ICAM1, NRXN3, PHLDB3, CHFR, PCDHA7, BRICD5, FOSL2, SLC26A11, MAML3, ELMOD3, WWTR1, PDGFRA, ARHGEF6, PRAC2, OSR1, ALDH2, PSMB8, PHYHIPL, FOXD1, FBXL8, HAVCR1, LRRC20, FXYD6, SNTG2, PPP1R14B, SPACA6, SVEP1, TDRD7, YAP1, NUTM2D, C19orf25, HFE, ARHGAP42, SPIRE2, EGFL7, PLEKHA3, CTSK, ZCCHC18, IFIH1, ZBTB47, ADM5, FAM149A, RALGAPA1, MYB, HMG20B, GPSM1, ZNF862, SLC5A5, MEFV, TAF4, SLC27A2, INPP5E, ARAP2, DYDC1, PGLS, ZNF135, ZNF320, TMEM51, NUDT22, HINT2, SHOX, ZNF584, POSTN, GAL3ST4, ZFP90, TMEM183A, H2BC15, STARD5, GSE1, TAF4B, SLC22A4, IL15, NCOA1, CACNB1, BCL3, SNED1, ZNF681, CAMK2N2, UBE2D1, IL20RB, RWDD4, MET, GPLD1, PCDHGC3, GFRAL, OCEL1, ERAS, MAPK12, ARFRP1, ZNF20, POLN, DCLK2, MAST1, CCDC3, ASB11, ZBTB7A, HHIP, NUDT16L1, CLEC7A, SLC36A2, CABP5, ID4, SSH3, ZNF710, ARFGAP1, MBP, PREX1, TUB, CCDC146, MROH8, GRM8, ARVCF, C19orf81, RAD9B, TRAPPC14, ROR2, MPL, C19orf73, ATOH7, DYNLT2, LCE2C, ZNF354C, RAB28, ZNF532, UNKL, CYSRT1, ZNF384, TBX2, HYAL1, TLK1, PAGE4, ZNF177, RD3, CITED2, ATP1B4, UCN, SIGLEC8, SYMPK, LSS, TNFRSF1B, LMTK1, SCARB1, ARHGAP24, DMRT2, BMP3, CRYAB, CDH1, ANKMY1, TSPAN4, LRP4, GPR137C, KRAS, GATA2, MOB2, KCNE3, TP53I13, SRPX, NFATC3, MYLK, LRRC56, SPINK2, IGSF3, ARHGAP12, DORIP1, CDK18, ACOT4, CDC14B, BMPR2, CCDC157, DYNLT2B, RELL2, HAS2, SLC16A7, JAG2, VIPR2, THBS3, LEP, PLXND1, PRRT1, IL22RA1, SIRPB2, PLEKHF1, TTC21A, IGSF9, GAB2, RDH16, PTPRS, ME2, GPM6B, ITGA8, HMX2, NSG1, ITGAX, FBN2, TEX22, RIMS3, RAB3B, MMD, ADCY9, NOL4, CYP7B1, RGMB, IRF5, PLEKHB1, DNM1, HOXD4, CPXM1, BIN3, PAX5, MCCC2, PRRT2, FHIP1A, TULP4, BEND7, NYNRIN, PRXL2B, ZNF814, ARHGAP28, ZFAT, ST6GALNAC5, CEL, ZNF256, SH3GL1, SOCS2, SLC11A1, PDE6B, DYNLRB2, DCDC2, IGDCC3, COPRS, SFRP4, DRC12, PRDM7, SIRT7, MAK, CNTFR, YPEL2, TMEM44, KIF3C, FBRS, CMTM4, RAB33A, TESMIN, NR6A1, PRDM2, CPQ, IMMP2L, PRRC2A, STAP2, ST6GALNAC4, GRAMD1C, MOB3C, NEB, USP27X, LCE1D, ZNF41, ZNF667, GPM6A, ZNF609, DND1, PCIF1, SLC25A36, ABCA10, SPTBN2, PIPOX, APOE, BLOC1S4, NKX2-2, DGKH, SRGAP2, RILP, MRM1, B4GALT6, GFOD1, TMCC1, ZNF404, KHDC1, CHIC1, HSD11B1L, ARMH3, DOCK11, TMEM63C, AKNA, MPG, TLR3, POLD1, TSPAN11, KIAA1958, SLAMF6, PPARGC1A, MROH6, MTCL2, ZNF501, NPC1L1, EPB41L3, PIK3R4, ABCC10, NRBP2, SUSD4, UVSSA, RCN2, KLRG1, NIPSNAP2, ATG2A, TNS4, CAMK2B, CIART, ZNF558, TBXT, P2RX5, PDZRN3, FGD3, MSX2, SYT3, ANKRD26, IGSF10, ZSCAN32, RHBDL3, TCF25, TRIM47, ATP2A3, MEI1, RALGPS1, DLL1, CLDN19, SKIDA1, GPC1, NOL3, RAD51D, BIRC3, PODXL, PRPS1L1, CLTRN, HSD11B2, RBM27, DYRK3, GAS2L1, NCCRP1, TMEM109, CNTNAP2, GPRASP1, ROM1, FGF9, TDRP, FLRT3, ADAMTSL2, ZNF174, PCDH20, SLC66A2, RNF207, ZFP91, ZNF654, ENHO, COL2A1, GALNT14, POU2AF1, ARHGAP22, SCN9A, ZNF688, BICC1, MBD2, ZCCHC2, RBL2, PHF2, TUBB3, SPRR1A, PCED1A, SCN5A, NTRK2, MSH5, CYP2S1, DACT3, KRABD2, IKZF4, CERS4, PPM1M, ETNPPL, SHISAL1, CUZD1, BAGE5, SETMAR, TMEM250, TMEM37, GAA, YBX2, NUP210, ADRA1B, GYS1, SLC9A7, ZNF423, SLC12A7, RARB, SUN2, STX1B, MARK4, MYZAP, SLCO2A1, PRAP1, KCNAB3, BRD3OS, TERF2, BRAT1, DNAJC25-GNG10, SLC44A3, HPD, MTMR1, JAK2, SYTL5, ARHGAP21, NFIL3, PRKG1, GALNT12, ENO4, TMEM268, KLHL23, COBLL1, SDR16C5, ZNF672, MICU2, C2orf81, WNT4, PDF, SYNGR4, GSC, R3HDML, TMTC2, JHY, LONRF2, NOVA1, CA12, OR51E2, CABYR, PLXDC1, SPATA33, RNF135, STXBP1, FADD, EPHB6, CENPB, HS6ST3, PRIMA1, SCAMP5, HLA-DPB1, ZNF385C, GABBR2, DNAJC1, TFDP3, RTN4R, MRGBP, UBR3, ABHD1, FMN1, YJEFN3, TLCD4-RWDD3, PRKCH, SORBS1, PPM1L, HTRA1, HEBP1, RPL39L, ITPRID1, CACNA2D3, ASMT, KLF7, ZNF90, DLK2, FANK1, LRCH1, G6PC2, PDZD2, CKLF, TMEM260, MOGAT3, PDPR, EFNB3, ZNF213, RAB39A, EPHB3, RSPO3, FCSK, AKAP5, CCDC170, ICA1L, MTSS2, AFG2B, CACNA1H, RIMKLA, ATP8B1, NLRP3, JAM2, USB1, CHRNE, C5orf63, ARHGAP10, PROM1, SORCS1, EDA, PHACTR3, GDNF, SAMD13, MYBL1, CD74, ZNF641, UNC5B, ZNF878, CBX7, HRH4, CDC42BPG, ENGASE, RALBP1, ARHGAP20, AMY1A, CXCL1, SLC37A1, PLEKHG6, FOXQ1, ST6GALNAC3, DOC2A, CIITA, POU2F2, CPEB1, PGBD1, RGCC, ZDHHC1, TMEM86B, ACTN2, PPIAL4C, NKD2, GOLGA8B, MAPK15, RASL11B, FAM86B1, CDK6, TOR4A, CMTM7, RPGRIP1L, GAS7, SH3RF1, DCHS1, NOTCH1, LIAT1, NDRG1, ABL1, SPATA18, DNAH7, REX1BD, ASXL3, ZNF808, ARHGDIB, C8orf34, TOX, MILR1, CMPK2, HBQ1, SHPK, CPEB2, RAB22A, BRINP2, RHBG, NTHL1, TRABD2A, CAMKV, COMTD1, SH3RF3, LRRC73, AMY2B, H2AC1, ST20-MTHFS, FA2H, GFPT2, ATP8A1, TEAD1, GLYATL2, FAM43A, HAGHL, TUBGCP5, ADRB2, ZZEF1, FAM3C, KIAA1755, ROBO2, CNGA1, PRUNE2, TBKBP1, RYR1, TAT, ZSWIM6, ID1, C16orf95, KIF5C, SLC16A9, CAPN15, NEIL3, SLC25A48, ETAA1, ILKAP, IRS4, KDR, PRRG1, MYPN, MCF2L2, FNDC1, DNASE1L2, SP8, AR, TXNRD3, ST8SIA6, DALRD3, F8, LACTB, GADD45G, KLK5, EDEM3, SLC7A2, FAM156B, SLC41A2, GPRIN1, ACSF2, ADGRB2, PDE1B, ZNF439, H4C16, ANTXR2, SHISA4, NPTX1, PI4K2B, SLC47A1, HNRNPU, FBXO10, LBX2, SDC1, PRR5, HSF2BP, PKP4, RBM43, MIPEP, ENDOV, MTSS1, TASOR2, GJA3, ANKRD31, CCDC9B, SERPINE1, C9orf43, OGFRL1, HECW2, WWOX, PDZK1, HAP1, SPMIP8, DAPL1, PKIB, KCNE4, RMI2, ACADS, PRICKLE3, SLC43A2, TMEM150C, PITPNM1, NOS3, DNER, ZNF816, DDX59, MFSD12, DYNC2LI1, PAK6, UBTD1, DNAAF11, ARFIP2, DCBLD1, ANKRD20A1, ACOX3, NME4, SULT1A1, FDXR, RP9, TMUB1, PHOSPHO2-KLHL23, SELENOO, CGREF1, COLQ, PTK7, ATP13A2, CLEC16A, KBTBD2, PC, MINAR1, PHOSPHO2, WDR93, SIRT3, SPATA2, STXBP6, GFI1, WFDC3, ICOSLG, CNST, ZNF180, AMT, ENOX1, SPPL2B, PPIAL4F, FOXA2, SNX10, LRRC4, RBAK, ZNF91, MRO, INTS8, ARRB1, CAVIN4, CDH4, NOG, RHOV, ADAMTS13, CCR6, FAM20A, BAG4, FAM219A, UNC93B1, INA, ABHD17C, PDE4DIP, ABCB4, RAMP1, SPTBN4, HMCN1, MTMR8, CLUL1, LCE1C, BLTP3B, AP3B2, ZNF395, LGALS3, ASB13, MCMBP, DEPTOR, S1PR1, PRR4, MPIG6B, CR2, ZNF606, RELT, GLI2, SMARCAL1, FBLN7, FXYD6-FXYD2, LGR5, C12orf76, AOC2, PER3, PRDM8, GRHL3, GRINA, IMPA2, H2AC11, ANO8, JUNB, DSC2, NEK6, AGAP9, ADGRF5, MLLT1, ZNF572, LYST, AKAP19, GRIK4, RAMP2, C10orf67, PLA2G4B, FMNL2, JPH1, MAST4, ZNF579, FSIP1, TRMT44, ITGA11, SLC37A4, HMGCLL1, TRIM34, H2AC20, RNF180, SFRP1, ZDHHC23, ZNF486, RAC3, GREB1L, SRGAP3, ADAM11, TMEM178A, PGBDF, OAZ3, PIK3IP1, ERVMER34-1, BAALC, PCDHA9, EBLN2, SHF, CA11, PDGFA, CRAT, KLHL6, SEMA6B, RAB40C, PEX11G, GPR162, F8A3, MYRF, DKK3, GRIP2, BOLA2, PDLIM2, HCST, UTY, RNF169, JPH3, MAN1C1, MGRN1, ITFG1, TREX1, SERPINF1, HECA, TEX15, ARHGAP17, HSPA1A, RYR2, FBXL17, HDAC9, ZC3H12A, RNF128, PHRF1, PPEF2, RANBP3L, RHOT2, RAB19, CHTF18, ZNF382, TNFRSF19, ADAMTS18, ZNF263, NRG3, PALM, JMY, HEXD, ATXN7L2, CBX8, NOCT, TGFBR3, ATF7IP, KIAA1217, ZNF554, RASSF3, ISG20L2, NID2, BRF1, STC1, EGFR, WDFY3, MME, FAM89A, PPP2R3B, ZNF516, RASGRP1, FBXO5, BNC1, NOTCH3, FREM1, TRIM3, STX18, RRAS, PILRA, ALDH1A3, TPST1, BGN, JADE1, XXYLT1, KLHL24, KIFC2, TCEAL2, NUDT8, KIF5A, CRLF1, SIRT5, MEIOC, TEDDM1, MSR1, F5, CPT2, IFI16, GOLM2, BARX1, KDM6B, CERKL, MCOLN2, SLC4A8, CAPN10, NKPD1, FOXE1, ZNF846, SGSH, CPTP, ZBTB20, PAQR9, CYP2R1, CCDC144A, MMP15, LRRC75B, TNFSF13B, DIPK1B, SEMA5B, ZNF253, ZNF860, PPP2R2C, OLFML2B, ING1, FBXL16, CNTRL, F8A2, SCARF2, ADRA1A, AGFG2, TESC, TSLIG3C, PIK3CB, ADCY7, TPCN1, DCLK1, MMP16, BIVM-ERCC5, CDYL2, PLK3, BHLHE22, MAP4K2, SEMA3A, RFX2, LRRC75A, INS-IGF2, ANKHD1, TTYH2, ESRP1, FBXO34, MAOB, NPFF, BASP1, ADGRG4, TPRG1, B4GALNT4, CORO1A, SLC39A13, PIGQ, STOML1, HPCAL1, IMPG2, FUT8, ARID3A, LPAR6, CREBZF, LRRC61, ABTB3, IRS2, SFXN3, EEF1AKMT3, NAA35, CHMP6, TSPAN19, CRMP1, OASL, SMAD6, C8orf44-SGK3, ZNF197, PRPH, ZFP28, CCDC88A, HOXC5, CTDSPL, TMEM272, ELMO3, MST1R, SLC27A6, RAB40AL, CYP2D6, LIN7A, GSTM2, LNX2, ANKRD13A, SOS1, GPC3, INTS5, IQCJ-SCHIP1, SERINC5, SLC35E4, MACROD1, RPS6KB2, FAM78A, FRMPD2, OLIG1, CCSER2, ACSF3, KRTCAP3, ZNF677, ZNF205, HLA-DRA, BARHL2, DVL3, PPP1R3C, ANK1, DPF3, PTGR3, MAP3K15, C3orf70, STRA6, GBX2, LRP11, WNK2, CARMIL1, MAP3K20, ARHGAP35, ZFAND4, GAN, SCN2A, ECEL1, ATP6V1B1, PCSK9, PODXL2, VPS37D, LMAN1, ACER1, WDR62, GDF9, IDH2, MKX, PLA2G4E, RGS20, DOT1L, NXNL2, LSMEM1, CTSF, DENND6B, AFAP1, ZFP42, NBPF11, MYRIP, SLC6A9, FRMD8, PIAS2, CHST8, TSPAN1, DAAM2, TENT4A, SAMD5, SLC4A1, GJC3, DGKZ, PSMB9, ZNF441, GARNL3, TMEM256, AMACR, CCDC87, KCNH2, UNC5CL, PAX7, PAK3, NFAM1, C8orf82, ADAMTS8, CFAP70, FZD4, MPZL3, GEM, LRRC8C, SLC60A1, ANKRD45, TMEM74B, TP73, ZNF707, B3GNT9, SLC7A11, XKR6, APBB3, TTC39C, FUT5, TENM4, TRAM1L1, MAPRE3, TEX264, CCNJL, CYP4F3, BAHCC1, KLHL2, BOLA2B, POU3F2, POTEM, ZFP41, MT3, TMEM81, ABAT, DPYSL4, PRR27, AZGP1, ZNF578, PRDM10, FDX2, MCRIP2, HSBP1L1, C20orf96, GPR65, TWSG1, CFAP65, CPED1, CCDC120, POU3F1, TMEM263, SLC66A1, H3C13, GPHRB, TRABD, SFTPB, DYM, PLAGL1, ZIM3, ZNF711, LOC728392, PIP5K1C, FAM184A, FRAT1, CHN2, KIF16B, ZBTB39, CARM1, FHIP1B, FER1L5, FSTL4, SCAI, VAV3, SMARCA1, SOX18, RPS4Y1, MX1, CMIP, ERBB4, IGFL2, LILRA5, ZNF500, LIFR, PKIA, KIAA1549L, TAS2R20, ZNF594, AMIGO1
